Paper: PMC9733356
Gene lists read by software from the paper's tables and supplementary files (Rummagene). Names were converted to human gene symbols, whatever the organism studied; row order is not kept.

Column: 12931_2022_2259_MOESM1_ESM.docx-2-BALF
Caption: the asthma control test (ACT), and the Pediatric Asthma Quality of Life Questionnaire (pAQLQ) [**1**]  Additional file 1: Figure S1. Flow diagram of study design and procedures. Table S1. Antibodies used in the study. Table S2: Relationship between number of cells per compartment in bronchial biopsies of patients with STRA (Intraepithelial – IE, Submucosal – SM and Airway smooth muscle – ASM) with bronchoalveolar lavage (BALF) (n=11). Table S3. Significative correlation between bronchoalveolar lavage (BALF) cytology and cytokines and lung function. Table S4. Results of bronchoalveolar lavage (BAL) cultures, virus and cellularity. Table S5. Relationship between number of cells per compartment (Intraepithelial – IE, Submucosal – SM and Airway smooth muscle – ASM) with pulmonary function test in bronchial biopsies of patients with STRA (n=11). Table S6. Relationship between number of cells per compartment (Intraepithelial – IE, Submucosal – SM and Airway smooth muscle – ASM) with follow-up data and assessment of inflammation in bronchial biopsies of patients with STRA (n=11). Figure S2. Correlation between CD8 T cells in bronchial biopsies and sputum interleukins in the patients with STRA (n=11). Figure S3. Heatmap of correlation among cytokine levels in the sputum, bronchoalveolar lavage (BAL), and plasma. The correlation coefficients are color coded from deep red (−1) to deep blue (1)
Genes (7): CSF2, CSF3, IL10, IL13, IL17A, IL6, IL7

Column: 12931_2022_2259_MOESM1_ESM.docx-5-Sputum
Genes (10): CCL2, CSF2, CSF3, IL10, IL13, IL17A, IL2, IL4, IL5, IL7
